Gene lists read by software from the paper's tables and supplementary files (Rummagene). Names were converted to human gene symbols, whatever the organism studied; row order is not kept.

Genes (17): ELOA2, SRARP, GYPC, MT-CYB, MAFF, MT-ND2, ABI2, GPM6A, ARID5B, SEC31A, ATP1A2, STXBP1, CLMP, EFNA2, WASF2, FRY, CEBPZOS
Column: ppat.1012822.s004.pdf-0-Gene

Genes (18): GPM6A, STXBP1, CEBPZOS, SRARP, MAFF, WASF2, IRAG2, FRY, ELOA2, EFNA2, ARID5B, GYPC, CLMP, ATP1A2, ABI2, PALS1, NBPF4, SEC31A
Column: ppat.1012822.s004.pdf-0-Identifier_Ensembl

Paper: PMC11723532
